Paper: PMC9931125
Source: Rummagene, which extracts columns of genes from supplementary tables. Genes are given as human symbols even where the study used another organism, and not in the table's order.

Column: pone.0280677.s003.xlsx-S3-Unnamed_2
Caption: to the drug downstream effect, while not being a direct drug target (namely bioflags), (**S3 Table**)  Summary of the drug characterization at bioflags level.Dexamethasone and tocilizumab bioflags considered in this project. The “Effect” column indicates whether the drug induced an inhibition (red arrow) or activation (green arrow) of the said bioflag.(XLSX)  Click here for additional data file
Genes (22): FTH1, STAT5B, STAT1, TNF, FTL, IDO1, JAK1, STAT3, CYP3A4, CASP9, IL1B, SAA1, ANXA1, NOS2, CRP, JAK2, NFKBIA, STAT5A, CTLA4, DIABLO, PLA2G1B, AHR

Column: pone.0280677.s005.xlsx-S5-Unnamed_1
Caption: reviewed: the number of the links correspond to the reference code (link number) in **S5 Table**  Summary of the sources of information found in the scientific literature supporting the predicted mechanisms for dexamethasone.Activation induced by Node A to Node B column indicates whether the first node of the interaction (Node A) activates (1) or inhibits (-1) the activity of the second node of the interaction (Node B).(XLSX)  Click here for additional data file
Genes (28): CXCL8, IL1B, NR0B1, NR1H4, IL4, STAT1, IL10, ATF2, IL18, STAT3, VEGFA, SHC2, CCL2, IL6R, NR3C1, NFKB1, SRC, CCR2, IRF1, TNF, JAK2, IL6, MYD88, TGFB1, CCR7, ELK1, IFNG, JAK1

Column: pone.0280677.s005.xlsx-S5-Unnamed_3
Genes (29): JAK1, CXCL8, IL4, MYD88, CCR2, ATF2, NR0B1, SRC, IL18, SHC2, TNF, IL10, IL1B, IFNG, VEGFA, TGFB1, IRF1, CCR7, NR1H4, STAT1, ELK1, CCL2, JAK2, NFKB1, STAT3, IL6R, CXCL10, NR3C1, IL6

Column: pone.0280677.s006.xlsx-S6-Unnamed_1
Caption: reviewed: the number of the links correspond to the reference code (link number) in **S6 Table**  Summary of the sources of information found in the scientific literature supporting the predicted mechanisms for tocilizumab.Activation induced by Node A to Node B column indicates whether the first node of the interaction (Node A) activates (1) or inhibits (-1) the activity of the second node of the interaction (Node B).(XLSX)  Click here for additional data file
Genes (17): STAT1, TNF, IL6, IL6R, JAK2, MYD88, STAT3, SHC2, JAK1, IL4, CXCL8, IRF1, IL10, CCL2, VEGFA, TGFB1, SRC

Column: pone.0280677.s006.xlsx-S6-Unnamed_3
Genes (16): JAK1, IL6R, CCL2, STAT1, JAK2, TGFB1, SRC, IL4, CXCL8, TNF, IL10, IRF1, VEGFA, STAT3, MYD88, SHC2

Column: pone.0280677.s002.xlsx-S2-Unnamed_2
Caption: at protein level (S1 Table), with a total of 66 non-duplicated protein effectors identified (**S2 Table**)  Proteins included in the COVID-19 evoked ARDS molecular characterization.Activation in COVID-19 evoked ARDS column indicates whether the protein is increased/overactivated (1) or reduced/inhibited (-1) in the context of COVID-19. Note that proteins can be repeated in more than one motive.(XLSX)  Click here for additional data file
Genes (53): CXCR4, ANGPT2, TJP3, TNF, ACE2, MPO, FN1, CDH5, IFNG, CLDN3, SFTPD, CCL19, CSF2, IL2, IL7, SFTPB, SCNN1D, CLDN18, SFTPC, PLAT, ARG1, BTK, PDGFA, CCR2, TGFB1, IL4, RETN, EGFR, SELP, VCAM1, ICAM1, SFTPA2, IL10, TJP1, SELE, HGF, SCNN1G, IL6, IL1B, NLRP3, SCNN1B, IL13, CLDN4, FASLG, VEGFA, NOS2, MMP3, SCNN1A, SFTPA1, TGFA, TJP2, CCR7, IL17A
